Paper: PMC7618310 (part 4 of 7)
Gene lists read by software from the paper's tables and supplementary files (Rummagene). Names were converted to human gene symbols, whatever the organism studied; row order is not kept.

Column: EMS209392-supplement-Table_S3.xlsx-WT_Bead_only-Unnamed_0
Genes (429): AARS1, ABCA10, ACACA, ACACB, ACTB, ACTG2, ADNP, AHNAK, ALB, ALDH18A1, ALDOA, ALYREF, ANXA1, ANXA2, AR, ARF4, ARG1, ATAD2, ATP5F1A, ATP5F1B, ATP5PO, ATRNL1, ATXN2L, AZGP1, BAG2, BANF1, BAZ1B, BCLAF1, BLMH, BMS1, BOP1, C1QBP, C4orf54, CAD, CALM1, CALML5, CAPRIN1, CAPZA1, CAPZB, CARM1, CASP14, CAT, CBX1, CBX3, CBX5, CCDC86, CCT2, CCT3, CCT4, CCT5, CCT6A, CCT7, CCT8, CDCA5, CDCA8, CDK5RAP1, CENPV, CFL1, CHCHD3, CKAP4, CKB, CKMT1A, CLTA, COBL, COXFA4, CP, CPQ, CSTA, CTTN, CUL4B, DARS2, DBT, DCAF7, DCD, DDB1, DDX1, DDX17, DDX21, DDX27, DDX39A, DDX3X, DDX41, DDX5, DHX15, DHX9, DKC1, DLST, DNAH8, DNAJA1, DNAJA2, DNAJA3, DNAJB8, DNAJC9, DPP4, DPYSL2, DSC1, DSG1, DSP, DYNLL1, ECH1, EEF1A1, EEF1D, EEF2, EFTUD2, EIF2S1, EIF4A1, EIF4A3, EIF4G1, ELAVL1, EMD, ENO1, EPPK1, EPRS1, ERH, ETFA, EZR, FAH, FAM168A, FASN, FAU, FBL, FKBP8, FLG, FLG2, FLNA, FOXRED1, FXR1, FYN, GALNT18, GAPDH, GART, GGT6, GLUD1, GMPS, GNAI3, GNAS, GNB1, GNL3, GRB2, GREB1, GTPBP4, H1-2, H2AC20, H2AC21, H2AC4, H2AZ1, H2BC11, H2BC12, H3C1, HAT1, HBZ, HDAC4, HDHD5, HLCS, HNRNPA1, HNRNPA2B1, HNRNPA3, HNRNPAB, HNRNPC, HNRNPD, HNRNPDL, HNRNPF, HNRNPH1, HNRNPH3, HNRNPK, HNRNPL, HNRNPM, HNRNPU, HNRNPUL1, HNRNPUL2, HRNR, HSP90AA1, HSP90AB1, HSP90B1, HSPA1A, HSPA5, HSPA8, HSPA9, HSPB1, HSPD1, HSPH1, IARS2, IBSP, ILF2, ILF3, IMMT, IMPDH2, INCENP, JUP, KPNA2, KRT1, KRT10, KRT14, KRT16, KRT17, KRT18, KRT19, KRT2, KRT20, KRT5, KRT6A, KRT6B, KRT77, KRT78, KRT9, LDHA, LGALS7, LMNA, LMNB1, LMNB2, LPIN1, LSM14A, LYN, LYZ, MACROH2A1, MAD2L1, MAK16, MAP4, MAP7, MARCKSL1, MATR3, MCCC1, MCCC2, MCM2, MCM3, MDH2, MGAM, MID1IP1, MKI67, MRPL22, MSI2, MTHFSD, NACA, NDUFS7, NES, NFIX, NIFK, NKAP, NLN, NOL7, NONO, NOP16, NOP2, NOP56, NOP58, NPM1, NUCLEOLIN, NUDC, NUMA1, NUP210, NUP214, NUP35, NUP88, NUP98, ODAD2, OGDHL, OTX2, PABPC1, PAM, PARP1, PBK, PC, PCBP1, PCBP2, PCCA, PCCB, PCK2, PCMT1, PCNA, PDIA4, PHB1, PHGDH, PHIP, PIP, PKM, PLA2G1B, PNN, POLR2B, POLR2H, PPARD, PPIL1, PRDX1, PRDX2, PRPF31, PRPF8, PSMA6, PSMC2, PTBP1, RAE1, RALY, RAN, RAP1B, RARS2, RBBP4, RBM14, RBM39, RBMS1, RBMX, RBPMS2, RCC2, RCN2, RP9, RPL10, RPL10A, RPL11, RPL13, RPL14, RPL15, RPL17, RPL18, RPL19, RPL22, RPL23, RPL23A, RPL24, RPL27, RPL27A, RPL28, RPL29, RPL3, RPL34, RPL35, RPL35A, RPL36A, RPL37A, RPL38, RPL4, RPL6, RPL7, RPL7A, RPL7L1, RPL8, RPLP0, RPN1, RPS10, RPS11, RPS13, RPS14, RPS15, RPS15A, RPS16, RPS17, RPS18, RPS2, RPS20, RPS23, RPS24, RPS25, RPS26, RPS27, RPS3, RPS3A, RPS4X, RPS6, RPS8, RPS9, RPSA, S100A8, S100A9, SDHA, SDHB, SEC23A, SELENOH, SF1, SF3A1, SF3A3, SF3B2, SF3B4, SFPQ, SKP1, SLC25A1, SLC25A3, SLC25A5, SLC25A6, SLIRP, SMAP2, SMARCA1, SMARCA4, SMARCA5, SMNDC1, SNRNP200, SNRPA, SNU13, SNW1, SOX2, SRSF3, SRSF7, SSB, SUB1, SUGP2, SUMO2, SUPT16H, TARDBP, TCEAL4, TCP1, THRAP3, TIMM50, TMPO, TNRC6A, TOP2A, TOP2B, TRA2B, TRAP1, TRIM28, TUBA1C, TUBB, TUBB2A, TUBB2B, TUBB4B, TUFM, UBA1, UBC, UBE2N, UCHL1, UTP18, VDAC1, VDAC2, VIM, VNN1, VNN2, WDR43, YBX1, YTHDF3, YWHAE, YWHAQ, YWHAZ, ZC3HAV1L, ZNF280C, ZNF512

Column: EMS209392-supplement-Table_S3.xlsx-NIN_KO_Bead_only-Unnamed_0
Genes (625): AATF, ABCA12, ABT1, ACACA, ACACB, ACIN1, ACTB, ACTC1, AHCTF1, AHNAK, ALB, ALDH18A1, ALYREF, ANXA1, ANXA2, ANXA7, ARF5, ARFIP1, ARG1, ARRDC3, ATAD2, ATAD2B, ATP5F1A, ATP5F1B, ATP5F1C, ATRX, ATXN2L, AZGP1, BAG2, BANF1, BASP1, BAZ1B, BAZ2A, BCKDHA, BCLAF1, BMS1, BOP1, BRIX1, C1QBP, C1orf35, CAD, CALM1, CALML5, CAPZA1, CAPZB, CARM1, CBX1, CBX3, CBX5, CCDC137, CCDC59, CCDC86, CCT2, CCT3, CCT4, CCT5, CCT6A, CCT7, CCT8, CDC40, CDC42, CDC5L, CDCA5, CDCA7, CDCA8, CEBPZ, CENPB, CENPV, CFL1, CHAF1B, CHCHD3, CHD1, CHTOP, CIZ1, CKAP4, CLTA, CLTC, CLUH, COXFA4, CP, CPQ, CRNN, CSE1L, CSTA, CTTN, CUL4A, CUL4B, CWC15, DBN1, DBT, DCAF13, DCAF7, DCD, DCK, DDB1, DDX17, DDX18, DDX21, DDX24, DDX27, DDX39A, DDX39B, DDX3X, DDX41, DDX5, DDX52, DDX54, DDX56, DHX15, DHX30, DHX9, DKC1, DNAJA1, DNAJA3, DNAJB8, DNAJC9, DNTTIP2, DSC1, DSC2, DSP, DYNC1H1, DYNLL1, EARS2, EBNA1BP2, ECH1, EEF1A1, EEF1G, EEF2, EFTUD2, EHMT1, EIF2S1, EIF3F, EIF4A1, EIF4A3, EIF4E, EIF4G1, EIF5A, EIF6, ELAVL1, EMD, EMG1, ENAH, ENO1, EPRS1, ERH, ETFA, EXOSC10, EXPH5, EZR, FAM120A, FAM168A, FASN, FAU, FBL, FKBP4, FLG2, FLNA, FLOT2, FSAF1, FTSJ3, GAPDH, GAR1, GART, GATAD2B, GIMAP4, GLUD1, GNAI3, GNAS, GNB1, GNG12, GNL2, GNL3, GOT1, GREB1, GTF2I, GTPBP4, H1-10, H1-2, H1-6, H2AC18, H2AC21, H2AC4, H2AZ1, H2BC11, H2BC12, H3C1, HADHA, HDAC1, HDAC2, HDHD5, HEATR1, HELLS, HLCS, HNRNPA0, HNRNPA1, HNRNPA2B1, HNRNPA3, HNRNPAB, HNRNPC, HNRNPD, HNRNPDL, HNRNPF, HNRNPH1, HNRNPH3, HNRNPK, HNRNPL, HNRNPM, HNRNPU, HNRNPUL1, HNRNPUL2, HRNR, HSP90AA1, HSP90AB1, HSP90B1, HSPA1A, HSPA5, HSPA8, HSPA9, HSPB1, HSPD1, HSPH1, IGF2BP1, IGF2BP3, IK, ILF2, ILF3, IMMT, IMP3, IMP4, IMPDH2, INCENP, IQCB1, IQGAP1, JUP, KAT7, KDM2A, KIF20A, KIF22, KIF23, KIF5C, KMT2A, KPNA2, KPNB1, KRT1, KRT10, KRT12, KRT13, KRT14, KRT16, KRT17, KRT2, KRT3, KRT4, KRT5, KRT6A, KRT6B, KRT76, KRT78, KRT80, KRT9, LARS1, LCK, LDHA, LGALS7, LMNA, LMNB1, LMNB2, LOC102724594, LYZ, MACROH2A1, MACROH2A2, MAD2L1, MAGOH, MAP4, MAPK1, MARCKSL1, MARS1, MATR3, MBD1, MCCC1, MCCC2, MCM2, MCM3, MCM7, MDC1, MDH2, MFAP1, MID1IP1, MINAR1, MKI67, MLF2, MPHOSPH10, MTA1, MTA2, MYH16, MYH9, MYL6, NACA, NAT10, NES, NGDN, NIFK, NKAPL, NOC2L, NOC4L, NOL10, NOL11, NOL6, NOL7, NOLC1, NONO, NOP16, NOP2, NOP53, NOP56, NOP58, NSA2, NSD2, NT5DC2, NUCLEOLIN, NUDC, NUDT16L1, NUMA1, NUP107, NUP160, NUP188, NUP205, NUP210, NUP214, NUP35, NUP50, NUP54, NUP62, NUP88, NUP93, NUP98, NUSAP1, NVL, ODAD2, OGDHL, OLA1, PABPC1, PARN, PARP1, PC, PCBP1, PCBP2, PCCA, PCCB, PCMT1, PCNA, PDCD11, PES1, PGAM5, PHB1, PHB2, PHGDH, PHIP, PIP, PKM, PLK1, PNN, PNO1, POLR2A, POLR2B, POLR2C, POLR2H, PPAN, PPARD, PPIL1, PPL, PPME1, PPP2CB, PPP2R1A, PRDX1, PRDX2, PRKDC, PRPF19, PRPF8, PSMA5, PSMC1, PSMC2, PSMD2, PSMD3, PTBP1, PUM3, PWP2, PYCR1, RAB10, RAB11A, RACGAP1, RAD21, RAE1, RALY, RAN, RAVER1, RBBP4, RBM12B, RBM14, RBM22, RBM28, RBM39, RBM4B, RBM8A, RBMX, RBPMS2, RCC2, RCL1, RCN2, REXO4, RNPS1, RP9, RPF2, RPL10, RPL10A, RPL11, RPL12, RPL13, RPL14, RPL15, RPL17, RPL18, RPL18A, RPL19, RPL21, RPL22, RPL23, RPL23A, RPL24, RPL26, RPL27, RPL27A, RPL28, RPL29, RPL3, RPL30, RPL31, RPL34, RPL35, RPL35A, RPL36, RPL36A, RPL37A, RPL38, RPL39, RPL4, RPL5, RPL6, RPL7, RPL7A, RPL7L1, RPL8, RPL9, RPLP0, RPLP1, RPLP2, RPS10, RPS11, RPS13, RPS14, RPS15, RPS15A, RPS16, RPS17, RPS18, RPS2, RPS20, RPS23, RPS24, RPS25, RPS26, RPS27, RPS28, RPS3, RPS3A, RPS4X, RPS5, RPS6, RPS8, RPS9, RRP1, RRP15, RRP1B, RRP9, RRS1, RSF1, RSL1D1, RUVBL1, RYR3, S100A14, S100A16, S100A6, S100A8, S100A9, SAFB, SAP18, SARNP, SARS2, SDC1, SELENOH, SENP3, SF1, SF3A1, SF3A3, SF3B1, SF3B2, SF3B3, SF3B4, SF3B6, SKP1, SLC25A3, SLC25A34, SLC25A5, SLC25A6, SMAP2, SMARCA1, SMARCA5, SMC1A, SMC3, SNRNP200, SNRNP40, SNRNP70, SNRPA1, SNRPB, SNRPB2, SNRPD2, SNRPF, SNU13, SNW1, SON, SOX2, SPRR3, SPTBN1, SQSTM1, SRP9, SRPRB, SRRM2, SRSF1, SRSF10, SRSF3, SRSF5, SRSF7, STAU1, STAU2, SUGP2, SUPT16H, SURF6, SUV39H1, SUV39H2, SUZ12, SYCE1, TAF1, TASOR, TBCD, TBL3, TCEAL4, TCP1, TFCP2, THRAP3, TIMM50, TJP1, TMEM33, TMPO, TOP2A, TOP2B, TPI1, TRA2A, TRA2B, TRAP1, TRIM24, TRIM28, TUBA1C, TUBB, TUBB2B, TUBB3, TUBB4B, TUFM, U2SURP, UBAP2L, UBC, USP7, UTF1, UTP11, UTP14A, UTP15, UTP18, UTP20, UTP25, UTP3, UTP4, UTP6, VDAC1, VDAC2, VIM, VNN1, VNN2, WDR12, WDR18, WDR3, WDR36, WDR43, WDR46, WDR74, WDR75, WDR76, XRCC5, XRCC6, XRN2, YBX1, YBX3, YTHDF3, YWHAE, YWHAG, YWHAQ, YWHAZ, ZC3H14, ZC3HAV1L, ZCCHC10, ZCCHC17, ZNF22, ZNF280C, ZNF292, ZNF326, ZNF512, ZNF521

Column: EMS209392-supplement-Table_S4.xlsx-Jurkat_CAPture-Unnamed_0
Genes (1419): AAMP, AARS1, AATF, ABCE1, ABCF2, ACACA, ACADM, ACAT1, ACAT2, ACIN1, ACLY, ACO2, ACOT7, ACP1, ACTB, ACTBL2, ACTC1, ACTL6A, ACTN4, ACTR1A, ACTR2, ACTR3, ADA, ADAR, ADH5, ADSL, AHCY, AHCYL1, AHNAK, AHSA1, AIMP1, AIMP2, AIP, AK2, AKAP8, AKAP8L, AKAP9, AKIP1, AKNA, AKR1B1, ALB, ALDH18A1, ALDH9A1, ALDOA, ALMS1, ALYREF, ANAPC7, ANO10, ANP32A, ANP32B, ANP32E, ANXA1, ANXA11, ANXA2, ANXA6, ANXA7, AP2B1, APBB1IP, APEX1, API5, APRT, ARCN1, ARF3, ARF4, ARFGEF2, ARG1, ARHGDIA, ARHGDIB, ARL6IP4, ARPC1B, ARPC2, ARPC3, ARPC4, ARPC5, ARPC5L, ARRB1, ARRB2, ASAH1, ASF1A, ASPRV1, ATAD2, ATAD3A, ATIC, ATP13A1, ATP1A1, ATP2A2, ATP5F1A, ATP5F1B, ATP5F1C, ATP5F1D, ATP5ME, ATP5MF, ATP5MG, ATP5PB, ATP5PD, ATP5PF, ATP5PO, ATP6V1A, ATRNL1, ATXN10, ATXN2L, AURKA, AURKB, BAG2, BANF1, BAZ1B, BCAP31, BCAS2, BCL11B, BCLAF1, BICD1, BICD2, BID, BLMH, BMS1, BOP1, BRD9, BTF3, BTRC, BUB3, BUD13, BYSL, BZW2, C11orf58, C12orf57, C1QBP, C2CD3, CACTIN, CACYBP, CAD, CALM1, CALML3, CALML5, CALR, CALU, CAMK2G, CAND1, CANX, CAP1, CAPG, CAPRIN1, CAPZA1, CAPZA2, CAPZB, CARHSP1, CASP14, CAT, CBFB, CBX1, CBX3, CBX5, CCAR2, CCDC102A, CCDC124, CCDC138, CCDC14, CCDC171, CCDC18, CCDC34, CCDC59, CCDC61, CCDC77, CCDC86, CCDC88B, CCHCR1, CCNB1, CCP110, CCSAP, CCSER2, CCT2, CCT3, CCT4, CCT5, CCT6A, CCT7, CCT8, CD3D, CD3G, CD99, CDC37, CDC40, CDC42, CDC5L, CDCA7, CDCA8, CDK1, CDK5RAP2, CDK6, CDKN2AIP, CDSN, CELF1, CENPE, CEP112, CEP120, CEP128, CEP131, CEP135, CEP152, CEP162, CEP170, CEP19, CEP192, CEP20, CEP250, CEP290, CEP295, CEP41, CEP43, CEP44, CEP55, CEP57, CEP57L1, CEP63, CEP68, CEP70, CEP72, CEP76, CEP78, CEP85, CEP85L, CEP89, CEP95, CEP97, CETN3, CFAP20, CFAP97, CFL1, CHCHD3, CHD4, CHEK1, CHMP4A, CHMP4B, CHORDC1, CHTOP, CIRBP, CKAP5, CLASP1, CLASP2, CLIC1, CLINT1, CLK2, CLNS1A, CLTC, CMPK1, CNDP2, CNN2, CNPY2, CNTRL, CNTROB, COG3, COPA, COPB1, COPB2, COPE, COPG1, COPS3, COPS6, COPS8, COXFA4, CP, CPAP, CPNE1, CPNE3, CPQ, CPSF1, CPSF6, CPSF7, CPVL, CRBN, CRNKL1, CROCC, CS, CSDE1, CSE1L, CSK, CSNK2A1, CSPP1, CSTF1, CTBP1, CTCF, CTNNBL1, CTPS1, CTSD, CUL1, CUL4A, CYB5B, CYCS, CYFIP1, CYRIB, DAB2IP, DARS1, DAZAP1, DBN1, DBNL, DCAF13, DCAF7, DCD, DCP1A, DCTN1, DCTN2, DCTPP1, DDB1, DDOST, DDX1, DDX10, DDX17, DDX18, DDX21, DDX24, DDX27, DDX39A, DDX39B, DDX3X, DDX41, DDX46, DDX47, DDX5, DDX50, DDX56, DDX6, DEK, DHPS, DHX15, DHX9, DIAPH1, DIMT1, DKC1, DLAT, DNAJA1, DNAJA2, DNAJA3, DNAJB1, DNAJB6, DNAJB8, DNAJC7, DNAJC8, DNAJC9, DNAL1, DNM2, DNMT1, DNTTIP2, DPP3, DPP4, DPYSL2, DR1, DRG1, DSC1, DSC3, DSG1, DSP, DSTN, DUSP11, DUT, DYNC1H1, DYNC1I2, DYNLL1, DYNLL2, DYNLRB2, EBNA1BP2, ECH1, ECI2, ECM1, EDC3, EDC4, EDF1, EEF1A1, EEF1B2, EEF1D, EEF1G, EEF2, EFCAB11, EFTUD2, EIF1AY, EIF2A, EIF2B1, EIF2S1, EIF2S2, EIF2S3, EIF3A, EIF3B, EIF3C, EIF3D, EIF3E, EIF3F, EIF3H, EIF3I, EIF3K, EIF3L, EIF3M, EIF4A1, EIF4A2, EIF4A3, EIF4G1, EIF4G2, EIF4H, EIF5, EIF5A, EIF5B, EIF6, ELAVL1, ELMO1, ELOC, EMD, EMG1, ENO1, ENO2, ENOPH1, ENY2, EPB41, EPB41L5, EPPK1, EPRS1, ERH, ERO1A, ERP29, ESD, ESYT1, ETFA, ETFB, EWSR1, EXOSC9, EZR, FABP5, FAF1, FAH, FAM117A, FAM133B, FAM161A, FAM50A, FANCI, FARSA, FARSB, FASN, FAU, FBL, FBXO31, FBXW11, FBXW8, FCF1, FDFT1, FDPS, FEN1, FH, FIP1L1, FKBP1A, FKBP3, FKBP4, FLG2, FLNA, FLNB, FMR1, FOXK1, FOXK2, FRG1, FTSJ3, FUBP1, FUBP3, FUS, FXR1, G3BP1, G3BP2, G6PD, GALNT2, GANAB, GAPDH, GAR1, GART, GDI1, GDI2, GFPT1, GGH, GLOD4, GLRX3, GLS, GLUD1, GMFG, GMPS, GNAI2, GNAS, GNL2, GNL3, GPATCH4, GPI, GRAP2, GRB2, GRHPR, GRPEL1, GRSF1, GSE1, GSK3B, GSPT1, GSTO1, GSTP1, GTF3C3, GTPBP4, H1-10, H1-2, H1-5, H2AC1, H2AC20, H2AC8, H2AX, H2AZ1, H3C1, H4C9, HADH, HADHA, HADHB, HARS1, HAT1, HAUS1, HAUS2, HAUS3, HAUS4, HAUS5, HAUS6, HAUS7, HAUS8, HBB, HBD, HCFC1, HDAC1, HDAC2, HDGF, HDGFL2, HERC2, HERC5, HEXA, HEXIM1, HINT1, HLA-G, HMGA1, HMGB1, HMGB2, HMGCS1, HMGN2, HNF1B, HNRNPA0, HNRNPA1, HNRNPA2B1, HNRNPA3, HNRNPAB, HNRNPC, HNRNPD, HNRNPDL, HNRNPF, HNRNPH1, HNRNPH3, HNRNPK, HNRNPL, HNRNPM, HNRNPR, HNRNPU, HNRNPUL1, HNRNPUL2, HP1BP3, HPCA, HPRT1, HRNR, HSBP1, HSD17B10, HSD17B4, HSF1, HSP90AA1, HSP90AB1, HSP90B1, HSPA1A, HSPA1L, HSPA4, HSPA5, HSPA8, HSPA9, HSPB1, HSPD1, HSPH1, HTATSF1, HYDIN, HYLS1, HYOU1, IARS1, IDE, IDH2, IDH3A, IDH3B, IFFO1, IFI16, IGF2BP1, IGF2BP3, IGF2R, IK, IKZF5, ILF2, ILF3, ILKAP, IMMT, IMP3, IMP4, IMPDH2, INCENP, IPO5, IPO7, IQCB1, IQCC, IRAK1BP1, ISY1, JPT1, JUP, KARS1, KAT5, KAT7, KCNAB2, KDM1A, KHDRBS1, KHSRP, KIAA0586, KIAA0753, KIF22, KIF24, KIF2A, KIF5B, KNOP1, KPLCE, KPNA2, KPNB1, KRI1, KRT1, KRT10, KRT13, KRT14, KRT15, KRT16, KRT2, KRT23, KRT4, KRT5, KRT6A, KRT6B, KRT77, KRT78, KRT80, KRT82, KRT9, LARP1, LARP4, LARS1, LCK, LCP1, LDHA, LDHB, LGALS7, LIG1, LMAN1, LMAN2, LMNB1, LMNB2, LONP1, LRPPRC, LRRC59, LRRCC1, LRRFIP1, LSM14B, LTA4H, LTV1, LUC7L, LUC7L2, LYAR, LYZ, LZTS1, MAD1L1, MAD2L1, MAGED1, MAGOHB, MAP1A, MAP2K1, MAP7D1, MAP9, MAPRE1, MAPRE3, MAT2A, MAT2B, MATR3, MBD4, MCCC1, MCM2, MCM3, MCM4, MCM5, MCM6, MCM7, MED4, MEMO1, MFAP1, MGAM, MGMT, MIB1, MIS18A, MKI67, MLF2, MLLT11, MOB1B, MOV10, MPHOSPH10, MPHOSPH9, MRFAP1, MRPL1, MRPL12, MRPL22, MRPL23, MRPL41, MRPL47, MRPL57, MRPS15, MRPS18B, MRPS21, MRPS23, MRPS26, MRTO4, MSN, MT-CO2, MTA1, MTA2, MTHFD1, MTHFD1L, MTPN, MTREX, MYBBP1A, MYCBP, MYH10, MYH9, MYL12A, MYL6, MYO18B, MYO1G, MYO7B, MZB1, MZT1, MZT2B, NAA10, NAA15, NACA, NAGK, NAP1L1, NAP1L2, NAP1L4, NAPA, NARS1, NASP, NAT10, NDE1, NDEL1, NDUFA9, NDUFB4, NDUFS2, NEDD1, NEDD8, NEK1, NEK2, NGDN, NHERF1, NIFK, NIN, NIPSNAP3A, NKAP, NKAPD1, NME1, NME7, NOC4L, NOL10, NOL12, NOL6, NOL7, NOLC1, NOM1, NONO, NOP14, NOP16, NOP2, NOP53, NOP56, NOP58, NPHP4, NPM1, NPM3, NRDC, NSF, NSFL1C, NSUN2, NTPCR, NUCB2, NUCLEOLIN, NUDC, NUDT1, NUDT21, NUDT5, NUMA1, NUP133, NUP153, NUP155, NUP205, NUP210, NUP214, NUP35, NUP50, NUP62, NUP88, NUP93, NUP98, NUSAP1, NUTF2, ODF2, ODF2L, OLA1, OSGEP, OTUD6B, OXCT1, P4HB, PA2G4, PABPC1, PABPC4, PABPN1, PAF1, PAFAH1B2, PAFAH1B3, PAICS, PAK2, PARK7, PARP1, PC, PCBP1, PCBP2, PCM1, PCMT1, PCNA, PCNT, PDAP1, PDCD5, PDCD6IP, PDIA3, PDIA4, PDS5A, PEBP1, PELO, PES1, PET100, PFAS, PFDN1, PFDN2, PFDN4, PFDN6, PFKP, PFN1, PFN2, PGAM1, PGAM5, PGD, PGK1, PGM1, PHB1, PHB2, PHF5A, PHF6, PHGDH, PHIP, PIN1, PITPNB, PKM, PLIN3, PLK1, PLK4, PLPBP, PMPCA, PNMA2, PNN, PNO1, POC1A, POC1B, POC5, POF1B, POLDIP3, POLR2B, POLR2C, POLR2E, POLR2H, POLR3H, PPA1, PPAN, PPAT, PPIA, PPIF, PPIG, PPL, PPP1R14B, PPP1R35, PPP1R7, PPP2CB, PPP2R1A, PPP2R1B, PPP2R2A, PPP2R3B, PPP2R3C, PPP4R2, PPT1, PRDX1, PRDX2, PRDX3, PRDX5, PRDX6, PREP, PRH1, PRKACA, PRKACB, PRKAR1A, PRKAR2A, PRKAR2B, PRKCA, PRKCSH, PRKDC, PRMT1, PRMT5, PROSER3, PRP4K, PRPF19, PRPF31, PRPF40A, PRPF40B, PRPF6, PRPF8, PRPS2, PRPSAP2, PSAT1, PSMA1, PSMA2, PSMA3, PSMA5, PSMA6, PSMA7, PSMB3, PSMB4, PSMC1, PSMC2, PSMC3, PSMC4, PSMC5, PSMC6, PSMD1, PSMD11, PSMD12, PSMD13, PSMD14, PSMD2, PSMD3, PSMD4, PSMD7, PSMD8, PSMD9, PSME1, PSME2, PSME3, PSPC1, PTBP1, PTPN1, PTPRCAP, PUF60, PUM3, PWP2, PXDN, RAB10, RAB11B, RAB14, RAB18, RAB1A, RAB1B, RAB2A, RAB5C, RAB6A, RAB7A, RAB8A, RABL2A, RAC1, RAC2, RACK1, RAE1, RALY, RAN, RANBP1, RANGAP1, RAP1GDS1, RARS1, RB1, RBBP4, RBBP6, RBBP7, RBFOX3, RBM14, RBM15, RBM22, RBM25, RBM28, RBM3, RBM39, RBM4, RBM8A, RBMX, RBMX2, RCBTB1, RCC1, RCC2, RCL1, RCN2, RCOR1, RFC2, RFC3, RFC4, RHOA, RHOG, RIC8A, RNASEH2A, RNASEH2B, RNF168, RNF17, RNH1, RNPS1, RP9, RPA1, RPAP3, RPF1, RPF2, RPGRIP1L, RPL10, RPL10A, RPL11, RPL12, RPL13, RPL13A, RPL14, RPL15, RPL17, RPL18, RPL19, RPL21, RPL22, RPL23, RPL23A, RPL24, RPL26, RPL27, RPL27A, RPL28, RPL29, RPL3, RPL31, RPL32, RPL34, RPL35, RPL35A, RPL36, RPL36A, RPL37A, RPL38, RPL39, RPL4, RPL5, RPL6, RPL7, RPL7A, RPL7L1, RPL8, RPL9, RPLP0, RPLP1, RPLP2, RPN1, RPN2, RPRD1B, RPS10, RPS11, RPS12, RPS13, RPS14, RPS15, RPS16, RPS17, RPS18, RPS19, RPS2, RPS20, RPS21, RPS24, RPS25, RPS26, RPS27, RPS27A, RPS28, RPS3, RPS3A, RPS4X, RPS4Y1, RPS5, RPS6, RPS7, RPS8, RPS9, RPSA, RRM1, RRM2, RRP1, RRP12, RRP1B, RRP36, RRP7A, RRP9, RRS1, RSL1D1, RSRC2, RTCB, RTN4, RTTN, RUFY1, RUNX1, RUVBL1, RUVBL2, S100A7, S100A9, SAE1, SAFB, SAP18, SAP30BP, SAR1A, SARNP, SART1, SASH3, SASS6, SAXO6, SBSN, SDAD1, SDHB, SEC22B, SEC23A, SEC24C, SERBP1, SERPINA12, SERPINB12, SET, SF1, SF3A1, SF3A2, SF3A3, SF3B1, SF3B2, SF3B3, SF3B4, SF3B6, SFI1, SFPQ, SFXN3, SH3BGRL, SH3BGRL3, SHKBP1, SHMT2, SIX6, SKIC8, SKP1, SLAIN1, SLAIN2, SLC25A11, SLC25A3, SLC25A5, SLC25A6, SLC3A2, SLIRP, SLTM, SMAP2, SMARCA4, SMARCA5, SMARCB1, SMARCC1, SMC1A, SMC2, SMC3, SMC4, SMS, SMU1, SND1, SNRNP200, SNRNP40, SNRNP70, SNRPA1, SNRPB, SNRPC, SNRPD1, SNRPD2, SNRPD3, SNRPE, SNRPF, SNU13, SNW1, SNX1, SNX17, SNX3, SON, SPATA24, SPC24, SPCS2, SPCS3, SPICE1, SPIRE1, SPOUT1, SPTAN1, SPTBN1, SRI, SRM, SRP14, SRP68, SRP72, SRPK1, SRPK2, SRPRB, SRRM1, SRRM2, SRRT, SRSF1, SRSF10, SRSF11, SRSF2, SRSF3, SRSF6, SRSF7, SRSF9, SSB, SSNA1, SSR3, SSR4, SSRP1, SSX2IP, ST13, STAT3, STAU1, STAU2, STIL, STIP1, STK26, STMN1, STMN2, STOML2, STRAP, STRBP, STT3A, SUB1, SUCLG2, SUGT1, SUMO2, SUPT16H, SUPT5H, SUPT6H, SURF4, SYNCRIP, TAF15, TAGLN2, TAL1, TALDO1, TARBP1, TARDBP, TARS1, TBC1D31, TBCA, TBCB, TBL2, TBL3, TCEA1, TCF12, TCHP, TCOF1, TCP1, TECR, TERF2, TERF2IP, TEX13C, TEX9, TFAM, TFRC, TGM3, THAP12, THOC5, THOP1, THRAP3, THYN1, TIAL1, TIMM50, TIPIN, TKT, TLN1, TMED10, TMED4, TMEM109, TMPO, TMSB10, TMSB4X, TMX1, TNIP2, TNPO1, TOMM22, TOMM40, TOP1, TOP2A, TOP2B, TOR1AIP1, TPD52, TPI1, TPM3, TPM4, TPT1, TRA2B, TRAF3IP3, TRAF5, TRAP1, TRIM27, TRIM28, TRIM5, TRMO, TRMT112, TSLIG3B, TSPYL2, TSR1, TSSK4, TTF1, TTLL4, TTR, TUBA1A, TUBA1C, TUBAL3, TUBB, TUBB1, TUBB2B, TUBB3, TUBB4A, TUBB4B, TUBB8, TUBG1, TUBGCP2, TUBGCP3, TUBGCP4, TUBGCP5, TUBGCP6, TUFM, TXLNA, TXN, TYMS, U2SURP, UBA1, UBA2, UBAP2L, UBC, UBE2I, UBE2L3, UBE2N, UBE2V2, UBTF, UCK2, UPF1, UQCRC1, USO1, USP11, USP14, USP42, USP7, UTP11, UTP14A, UTP15, UTP3, VARS1, VAT1, VBP1, VCP, VDAC1, VDAC2, VDAC3, VIM, VIPAS39, VNN1, VNN2, VPS35, WDR1, WDR12, WDR18, WDR36, WDR43, WDR47, WDR76, WDR77, WDR82, WRAP73, XAB2, XIAP, XPO1, XRCC5, XRCC6, XRN2, YARS1, YBX1, YBX3, YLPM1, YTHDF2, YTHDF3, YWHAB, YWHAE, YWHAG, YWHAH, YWHAQ, YWHAZ, ZC3H11A, ZC3H18, ZC3HAV1L, ZCCHC10, ZCCHC17, ZNF107, ZNF326, ZNF512, ZNF606, ZNRD2

Column: EMS209392-supplement-Table_S4.xlsx-Jurkat_Bead_only-Gene_symbol
Genes (317): ACACA, ACACB, ACSF3, ACTB, ACTC1, AKAP8, ALB, ALDOA, ANK1, ANXA11, ARG1, ARL6IP4, ATAD3C, ATP5F1A, ATP5F1B, ATP5F1C, BAG2, BCL11B, C1QBP, CALML5, CASP14, CBFB, CBX3, CBX5, CCDC59, CCDC61, CCT2, CCT3, CCT4, CCT5, CCT6A, CCT7, CCT8, CDCA8, CFL1, CHCHD3, CHI3L2, CLINT1, CP, CPQ, CSTA, DAZAP1, DBT, DCD, DDX21, DDX39A, DDX3X, DDX41, DDX5, DDX56, DHX15, DNAH8, DNAJA1, DNAJB8, DNAJC9, DNTTIP2, DPP4, DSC1, DSG1, DSP, DYNLL1, ECH1, EEF1A1, EEF1B2, EIF4A3, ETFA, ETFB, FAM133B, FAM168A, FAU, FBL, FLG2, FLNA, FTSJ3, GAPDH, GGCT, GLIPR2, GLS, GNAI2, GNL3, GPATCH4, GSE1, GTPBP4, H1-2, H1-5, H2AC1, H2AZ1, H3C1, H4C9, HBB, HDAC1, HLCS, HMG20A, HNRNPA1, HNRNPA2B1, HNRNPA3, HNRNPAB, HNRNPC, HNRNPD, HNRNPF, HNRNPH1, HNRNPH3, HNRNPK, HNRNPL, HNRNPM, HNRNPU, HNRNPUL1, HNRNPUL2, HRNR, HSD17B10, HSP90AA1, HSP90AB1, HSPA1A, HSPA5, HSPA8, HSPA9, HSPD1, IDH2, IDH3B, ILF2, IMMT, JUP, KAT7, KDM1A, KNOP1, KPLCE, KPNA2, KRT1, KRT10, KRT14, KRT16, KRT2, KRT3, KRT5, KRT6A, KRT6B, KRT77, KRT78, KRT9, LMNB1, LMNB2, LONP1, LRPPRC, LYZ, MAGED2, MAK16, MATR3, MCCC1, MCCC2, MGAM, MID1IP1, MKI67, MRPL57, MT-ATP8, MTA2, MTHFD1L, MUCL1, NDUFA6, NKAP, NKAPD1, NONO, NOP16, NOP2, NOP53, NOP56, NOP58, NPM1, NT5DC2, NUCB2, NUCLEOLIN, NUP210, NUP214, NUP62, NUP88, NUP98, PABPC3, PABPN1, PC, PCBP2, PCCA, PCCB, PCMT1, PFN1, PHIP, PNO1, PPIA, PPIG, PRDX1, PRP4K, PRPF19, PSMC2, PTBP1, PXK, RAB10, RACK1, RAE1, RALY, RANBP1, RBBP4, RBBP6, RBM14, RBM8A, RBMX, RBMX2, RCOR1, RP9, RPL10, RPL10A, RPL11, RPL12, RPL13, RPL14, RPL15, RPL17, RPL18, RPL22, RPL23, RPL23A, RPL24, RPL26, RPL27A, RPL28, RPL3, RPL31, RPL35, RPL36, RPL36A, RPL37A, RPL38, RPL39, RPL4, RPL6, RPL7, RPL7A, RPL7L1, RPL8, RPLP0, RPLP2, RPS10, RPS11, RPS12, RPS13, RPS14, RPS15, RPS16, RPS17, RPS18, RPS2, RPS20, RPS24, RPS25, RPS26, RPS27, RPS28, RPS3, RPS3A, RPS4X, RPS4Y1, RPS5, RPS6, RPS8, RPS9, RRP9, RUNX1, SBSN, SERPINB12, SF1, SF3A1, SF3B4, SHMT2, SIRT4, SLC25A5, SLC25A6, SMAP2, SNRNP200, SNRPF, SNU13, SON, SRP14, SRSF1, SRSF3, SRSF7, SSRP1, SUCLG2, SUPT16H, TARDBP, TCOF1, TCP1, THRAP3, THUMPD3, TIAL1, TIMM50, TOMM40, TOP2A, TRA2B, TRAP1, TRMT112, TSPYL2, TTF1, TUBA1C, TUBB, TUFM, U2SURP, UBAP2L, UBC, VDAC2, VIM, VNN1, VNN2, XRCC6, YBX1, YTHDF1, YWHAZ, ZAP70, ZCCHC17, ZNF326, ZNF606

Column: EMS209392-supplement-Table_S4.xlsx-U251_CAPture-Unnamed_0
Genes (1059): AATF, ABCF1, ABR, ABT1, ACACA, ACADM, ACADVL, ACAT1, ACIN1, ACO2, ACTB, ACTC1, ACTN4, ACTR1A, ACTR2, ACTR3C, ADNP, AHCTF1, AHCY, AHNAK, AHNAK2, AK2, AK3, AKAP8, AKAP9, AKIP1, AKNA, ALB, ALDH18A1, ALDOA, ALMS1, ALYREF, ANKFN1, ANKRD26, ANXA1, ANXA2, ANXA4, ANXA5, API5, APOA1, APPL1, AQR, ARF3, ARF4, ARG1, ARHGDIA, ARL6IP4, ARL6IP6, ARPC2, ARPC3, ARPC4, ARRB2, ASPRV1, ATAD2, ATAD2B, ATP1A1, ATP2A1, ATP5F1A, ATP5F1B, ATP5F1C, ATP5F1D, ATP5ME, ATP5PB, ATP5PF, ATP5PO, ATRX, AURKC, AZGP1, BAG2, BAG3, BANF1, BAZ1B, BAZ2A, BCAP31, BCLAF1, BICD1, BLMH, BMS1, BOP1, BRIX1, BSG, BTF3, BUD31, C11orf98, C1QBP, C2CD3, C5orf24, C9orf152, CACTIN, CALD1, CALM1, CALML3, CALML5, CALR, CALU, CANX, CAPN13, CAPN2, CAPRIN1, CAPZA1, CAPZB, CASP14, CAT, CAVIN1, CBX1, CBX3, CBX5, CBY1, CCAR2, CCDC102A, CCDC14, CCDC171, CCDC18, CCDC34, CCDC57, CCDC59, CCDC61, CCDC77, CCDC86, CCHCR1, CCP110, CCSAP, CCSER2, CCT2, CCT3, CCT4, CCT5, CCT6A, CCT7, CCT8, CD44, CDC5L, CDCA8, CDK5RAP2, CDSN, CEBPB, CEBPZ, CENPB, CENPC, CEP112, CEP120, CEP128, CEP131, CEP135, CEP152, CEP162, CEP164, CEP170, CEP170B, CEP19, CEP192, CEP20, CEP250, CEP290, CEP295, CEP41, CEP43, CEP44, CEP55, CEP57, CEP57L1, CEP63, CEP68, CEP70, CEP72, CEP76, CEP78, CEP89, CEP95, CEP97, CETN3, CFAP97, CFL1, CHCHD3, CHD1, CHD4, CHERP, CHTOP, CIBAR1, CIRBP, CIT, CKAP4, CKAP5, CKB, CLASP1, CLASP2, CLIC1, CLTC, CLU, CNGA3, CNN3, CNTRL, CNTROB, COPA, COPB2, COPE, COPG1, COQ9, COX6C, COX7A2, COXFA4, CP, CPAP, CPNE3, CPQ, CPT1A, CRBN, CRNKL1, CROCC, CS, CSPP1, CSRP2, CST6, CSTA, CTCF, CTDSPL2, CTNNA1, CTNNB1, CTSD, CTTN, CUL4A, CYB5B, CYCS, DAZAP1, DBN1, DBNL, DCAF13, DCD, DDB1, DDOST, DDX10, DDX17, DDX18, DDX21, DDX24, DDX27, DDX39A, DDX39B, DDX3X, DDX41, DDX47, DDX5, DDX54, DDX56, DDX6, DEK, DHX15, DHX9, DKC1, DLG5, DNAH7, DNAH8, DNAJA3, DNAJB8, DNAJC10, DNAJC9, DNMT3A, DNTTIP2, DPP4, DPYSL2, DPYSL3, DSC1, DSC3, DSG1, DSP, DUT, DYNC1I2, DYNLL1, DYNLL2, DZIP1, DZIP1L, EBNA1BP2, ECH1, ECHS1, EDC4, EDF1, EEF1A1, EEF1D, EEF1G, EEF2, EFTUD2, EHD4, EHMT1, EIF2S1, EIF2S3, EIF3A, EIF3B, EIF3C, EIF3E, EIF3I, EIF4A1, EIF4A3, EIF4E, EIF4H, EIF5A2, EIF6, ELAVL1, ELOB, ELOC, EMD, EMG1, ENO1, EPHA2, EPRS1, ERH, ERLIN1, ERO1A, ERP29, ESF1, ETFA, EWSR1, EXOSC5, EXOSC6, EXT2, EZR, FABP5, FAH, FAM133B, FAM161A, FAU, FBF1, FBL, FEN1, FH, FIP1L1, FLG, FLG2, FLNA, FLNB, FOXK1, FSAF1, FSCN1, FTSJ3, FUBP1, FUBP3, FUS, FXR1, FYTTD1, G3BP1, G6PD, GALR1, GANAB, GAPDH, GFAP, GGH, GJA1, GLIPR2, GLS, GLUD1, GNAI2, GNAS, GNB1, GNL2, GNL3, GPATCH4, GPC4, GPD2, GPX1, GSDMA, GSN, GSTP1, GTPBP4, H1-0, H1-10, H1-4, H1-5, H2AC20, H2AC21, H2AC7, H2AX, H2AZ1, H2BC5, H3C1, H4C9, HADHA, HADHB, HAUS1, HAUS2, HAUS3, HAUS4, HAUS5, HAUS6, HAUS7, HAUS8, HBB, HBD, HDAC2, HEATR1, HINT1, HK1, HLA-B, HLA-DMB, HMG20A, HMGA1, HMGB1, HNF4A, HNRNPA0, HNRNPA1, HNRNPA2B1, HNRNPA3, HNRNPAB, HNRNPC, HNRNPD, HNRNPDL, HNRNPF, HNRNPH1, HNRNPH2, HNRNPH3, HNRNPK, HNRNPL, HNRNPM, HNRNPR, HNRNPU, HNRNPUL1, HNRNPUL2, HP1BP3, HRNR, HSBP1, HSD17B10, HSD17B12, HSD17B4, HSP90AA1, HSP90AB1, HSP90B1, HSPA1A, HSPA5, HSPA8, HSPA9, HSPB1, HSPD1, HSPH1, HYOU1, IDH3A, IFFO1, IK, IL36G, ILF2, ILF3, IMMT, IMP3, IMP4, IMPDH2, INCENP, IPO8, IQCB1, IQGAP3, IRAK1BP1, IRF2BPL, JCHAIN, JUP, KHSRP, KIAA0586, KIAA0753, KIF14, KIF1C, KIF23, KIF24, KIF2A, KIFC3, KNOP1, KPNA2, KPNB1, KRI1, KRR1, KRT1, KRT10, KRT13, KRT14, KRT15, KRT16, KRT18, KRT2, KRT23, KRT3, KRT5, KRT6A, KRT6B, KRT6C, KRT73, KRT75, KRT77, KRT78, KRT8, KRT80, KRT86, KRT9, KTN1, LACRT, LBR, LEMD2, LGALS1, LGALS7, LIMA1, LMNA, LMNB1, LMNB2, LRPPRC, LRRC45, LRRC59, LUC7L, LUC7L2, LYZ, MAGOHB, MAK16, MAP1B, MAP7D1, MAP9, MAPRE1, MARCKS, MAT2A, MATR3, MBD1, MCCC1, MCCC2, MCM3, MCM5, MCM7, MDH2, MFAP1, MGAM, MKI67, MLF2, MNS1, MPHOSPH10, MPHOSPH8, MPHOSPH9, MRPL12, MRPS18B, MRPS22, MRPS26, MRTO4, MSN, MT-CO2, MTA1, MTA2, MTCH2, MTHFD1, MUCL1, MYBBP1A, MYDGF, MYEF2, MYH3, MYH7, MYH9, MYL12A, MYL6, MYO10, MYO1B, MYO1C, MZT2B, NACA2, NAP1L1, NAPA, NAT10, NCBP2, NDE1, NDEL1, NDUFS1, NDUFS3, NDUFS8, NEDD1, NEFL, NEK2, NES, NGDN, NHERF1, NIFK, NIN, NIP7, NKAP, NKAPD1, NKRF, NKTR, NLN, NME7, NNT, NOC2L, NOC3L, NOC4L, NOL10, NOL11, NOL6, NOL7, NOLC1, NONO, NOP10, NOP14, NOP16, NOP2, NOP53, NOP56, NOP58, NOP9, NPM1, NSF, NUCKS1, NUCLEOLIN, NUFIP1, NUMA1, NUP133, NUP153, NUP155, NUP205, NUP210, NUP214, NUP35, NUP88, NUP93, NUP98, NUSAP1, OAT, OCIAD2, ODF2, OFD1, OGDHL, OPA1, OXCT1, P4HB, PABIR2, PABPC1, PABPN1, PAK1IP1, PALLD, PARN, PARP1, PC, PCBP1, PCBP2, PCCA, PCM1, PCNA, PCNT, PDCD11, PDCD6, PDE4DIP, PDIA3, PDIA4, PDIA6, PES1, PFN1, PGAM5, PGK1, PHB2, PHF14, PHF5A, PHGDH, PHIP, PIBF1, PICALM, PINX1, PKM, PKP2, PLCG1, PLEC, PLK1, PLK4, PML, PNMA2, PNN, PNO1, POC1A, POC1B, POC5, PODXL, POF1B, POLDIP3, POLR2A, PPAN, PPHLN1, PPIA, PPIB, PPIG, PPIL1, PPP1R35, PPP2R1A, PPP2R3C, PRB2, PRDX1, PRDX3, PRH1, PRKAB1, PRKACA, PRKAR2A, PRKCA, PRKCSH, PRKDC, PRMT1, PROSER3, PRP4K, PRPF19, PRPF31, PRPF6, PRPF8, PRR4, PSAT1, PSIP1, PSMA5, PSMA6, PSMB2, PSMC2, PSMC6, PSMD3, PSMD7, PSME1, PSME2, PTBP1, PTMS, PUM3, PWP2, QKI, RAB10, RAB11A, RAB13, RAB14, RAB1B, RAB2A, RAB5A, RAB5C, RAB7A, RACGAP1, RACK1, RAE1, RAI1, RALBP1, RALY, RAN, RAP1B, RBBP4, RBBP6, RBM10, RBM14, RBM19, RBM22, RBM25, RBM28, RBM34, RBM39, RBM4, RBM5, RBM7, RBM8A, RBMX, RBMX2, RBMXL1, RCC1, RCC2, RCL1, RCN1, RCN2, REXO4, RHOC, RNASE7, RNF40, RNPS1, RPF1, RPF2, RPGRIP1L, RPL10, RPL10A, RPL11, RPL12, RPL13, RPL13A, RPL14, RPL15, RPL17, RPL18, RPL19, RPL21, RPL22, RPL23, RPL23A, RPL24, RPL26, RPL27, RPL27A, RPL28, RPL29, RPL3, RPL30, RPL31, RPL34, RPL35, RPL36, RPL36A, RPL37A, RPL38, RPL39, RPL4, RPL5, RPL6, RPL7, RPL7A, RPL7L1, RPL8, RPL9, RPLP0, RPLP1, RPLP2, RPN1, RPN2, RPS10, RPS11, RPS13, RPS14, RPS15, RPS16, RPS17, RPS18, RPS19, RPS2, RPS20, RPS21, RPS24, RPS25, RPS26, RPS27, RPS27A, RPS28, RPS3, RPS3A, RPS4X, RPS4Y1, RPS5, RPS6, RPS7, RPS8, RPS9, RPSA, RRAS2, RRBP1, RRP1, RRP12, RRP15, RRP1B, RRP7A, RRP8, RRP9, RRS1, RSF1, RSL1D1, RTCB, RTN4, RUVBL1, RUVBL2, RYR1, S100A10, S100A14, S100A16, S100A6, S100A7, S100A8, S100A9, SAFB, SAFB2, SAP18, SARNP, SASS6, SAXO6, SBSN, SCAF1, SCLT1, SDAD1, SDCCAG8, SEC22B, SEC61A1, SENP6, SERPINB12, SERPINB3, SERPINH1, SET, SF1, SF3A1, SF3A3, SF3B1, SF3B2, SF3B3, SF3B4, SF3B5, SF3B6, SFI1, SFPQ, SHMT2, SLAIN1, SLAIN2, SLC16A1, SLC25A3, SLC25A5, SLC25A6, SLC2A1, SLC3A2, SLIRP, SLTM, SMARCA5, SMC1A, SMC3, SMC6, SMG7, SMR3B, SMU1, SND1, SNRNP200, SNRNP40, SNRNP70, SNRPA1, SNRPB, SNRPB2, SNRPD2, SNRPD3, SNU13, SNW1, SON, SP100, SPATA6, SPICE1, SPOUT1, SPTAN1, SQSTM1, SRPRA, SRPRB, SRRM2, SRSF1, SRSF10, SRSF11, SRSF12, SRSF2, SRSF3, SRSF5, SRSF7, SRSF9, SSB, SSNA1, SSR4, SSRP1, STAU1, STIL, STIP1, STMN1, STOML2, STRAP, SUB1, SUGP2, SULT1A1, SUMO1, SUMO2, SUN1, SUPT16H, SURF6, SYNCRIP, TAGLN2, TALDO1, TARDBP, TBC1D31, TBL3, TCHP, TCOF1, TCP1, TECR, TFAM, TFRC, TGM1, TGM3, THRAP3, TIMM13, TKT, TLN1, TMED10, TMED9, TMOD3, TMPO, TMSB10, TMSB4X, TMX1, TNC, TOMM40, TOP1, TOP2A, TOP2B, TPI1, TPM3, TPM4, TPR, TPT1, TRA2B, TRAF5, TRAP1, TRIM24, TRIM27, TRIM28, TTYH3, TUBA1A, TUBB, TUBB2A, TUBB3, TUBB4B, TUBB6, TUBG1, TUBGCP2, TUBGCP3, TUBGCP4, TUBGCP6, TUFM, U2SURP, UBA1, UBAP2L, UBTF, UCHL1, UQCRC1, UTP11, UTP14A, UTP15, UTP18, UTP3, UTP4, VAPA, VAPB, VARS1, VCP, VDAC1, VDAC2, VDAC3, VIM, VNN1, VNN2, WDR12, WDR3, WDR36, WDR43, WDR46, WDR47, WDR74, WDR75, WDR90, WFDC9, WRAP73, XRCC5, XRCC6, XRN2, YBX1, YBX3, YLPM1, YTHDC1, YWHAE, YWHAG, YWHAQ, YWHAZ, ZC3H14, ZC3H18, ZC3HAV1, ZCCHC10, ZCCHC17, ZFR, ZG16B, ZNF22, ZNF280C, ZNF326, ZNF512, ZNF606, ZNF8
